Paper: PMC8846307
Gene lists read by software from the paper's tables and supplementary files (Rummagene). Names were converted to human gene symbols, whatever the organism studied; row order is not kept.

Column: fgene-12-730599.nxml--Unnamed_0
Caption: 874, HPRT11/EEF1A1 (r = 861), HMBS/RPS9 (r = 0.874), and RPS9/RPS15 (r = 0.965) (**Table 9**)  Repeated pair-wise correlation amongst genes with the BestKeeper index of cattle populations adapted to hot arid normoxia conditionsRPL4p-valueEEF1A1RPS9HPRT1UXTHMBSB2MRPS15ACTBBestKeeper vs.coeff. of corr. [r]
Genes (9): UXT RPL4 HPRT1 B2M ACTB RPS9 EEF1A1 RPS15 HMBS
